Paper: PMC10867909
Gene lists read by software from the paper's tables and supplementary files (Rummagene). Names were converted to human gene symbols, whatever the organism studied; row order is not kept.

Column: AnnalsATS.202305-472RL.nxml-Table_2-OSA_Index_and_Protein
Genes (18): ACE2 BMP6 CD244 CDCP1 FGF23 FLT3LG HAO1 HGF IL18 IL22RA1 IL4 LIFR MARCO PDCD1LG2 PTX3 TNF TNFRSF11B VSIG2

Column: AnnalsATS.202305-472RL.nxml-Table_3-Protein
Genes (5): ACE2 BMP6 HGF LIFR PDCD1LG2
